Gene lists read by software from the paper's tables and supplementary files (Rummagene). Names were converted to human gene symbols, whatever the organism studied; row order is not kept.

Genes (18): DHX58 EIF4EBP2 IFIH1 IFITM1 IFITM3 IFITM5 IL10 IL6 IRF7 RIGI STAT1 STING1 TLR3 TRIM25 TRIM35 TRIM66 ULK1 ULK2
Column: fcimb-12-858537.nxml--Primer
Caption: based on the reference sequences using NCBI primer BLAST or from published literature ( **Table 1**)  Primers used in this studySTAT1IL6RIG-IMDA5TLR3IFITM1TRIM25IRF7STINGLGP2IL10IFITM3IFITM5TRIM35TRIM66ULK1ULK2EIF4EBP2β-actinlnc-TCONS_00037101lnc-XR_001194122lnc-XR_001193397lnc-TCONS_00113417lnc-XR_003501236lnc-XR_003496198Lnc-XR_002405515

Paper: PMC9074814 (part 3 of 3)
